Paper: PMC12580823
Source: Rummagene, which extracts columns of genes from supplementary tables. Genes are given as human symbols even where the study used another organism, and not in the table's order.

Column: epi-25-0529_supplemental_table_1_suppst1.xlsx-Sheet1-Unnamed_3
Genes (163): ATXN1, PHF21B, AHRR, TAB2, GATAD2A, DSCC1, APOBEC3A, ESRRG, KLHDC7A, CDKAL1, POLR3C, HSCB, PHLDA3, BARX2, TIPRL, ATAD5, NEUROG3, TOGARAM2, ZNF184, SLC22A4, HNF4G, CD34, KRTAP4-8, MRTFA, EXO1, TMEM106A, VGLL3, RAD51B, FGFR2, CDKN2A, TIPIN, PAX9, PCNT, MDM4, CPEB4, CREB5, RETREG3, TOX3, ATXN7, CUX2, ADAM29, TGFBR2, ZBTB38, ADSS1, GSTM4, SIN3A, CDC14A, PRIM1, C11orf65, CLMP, DNAH11, FBXL13, SMAD3, TERT, ARHGEF5, SLC25A21, FOXP1, RIN3, PRDM6, FTO, ALK, ABO, ESR1, DNAJC7, LSP1, AP4B1, ANO9, ZNF365, CHEK2, OVOL1, MTERF1, TASOR2, PIDD1, GNAL, KREMEN1, ANXA13, BSN, ASTN2, ADCY3, COL8A1, CDYL2, ADCY9, CREB3L1, RANBP9, CGA, PHGDH, PRC1, SSBP2, MCM8, STAT3, MLLT10, FLACC1, TTLL1, CHST9, CEP120, ZMIZ1, BRSK1, SLC14A2, PIP4K2A, TENT5A, KCNMB4, RBFOX1, TTBK1, L3MBTL3, LMX1B, P3H2, HELQ, KANSL1, MTMR11, ARHGEF28, ZFPM2, ALG9, EGFR, PAX5, GNB1L, FRMD4A, INPP4B, EPSTI1, STX10, FRY, ZC3H11A, TET2, MXD1, STXBP4, CIBAR2, ELL, BABAM1, BAIAP2L1, CCDC88C, GRHL1, PTPRT, CUX1, LRBA, SIK3, NRIP1, PEX14, KCNN4, DNM3, UTS2, CEP55, ZNRF3, TBX3, TNS1, PLA2G6, LGR6, EBF1, GPC1, TLR10, TCF7L2, ITPR1, TBCA, PCM1, KCTD1, KDM4C, BRCA2, HSPA4, PILRB, NEK10, SMOC2, ERC2, SETBP1, GAREM1, KRCC1
